Gene lists read by software from the paper's tables and supplementary files (Rummagene). Names were converted to human gene symbols, whatever the organism studied; row order is not kept.

Genes (17): FBN1, ARV1, FAS, NMNAT2, LAMC2, CLSTN2, GAPDH, MMP7, TRPA1, MGLL, CXCL8, ROBO1, OPRK1, KLK3, CP, STARD4, SERINC5
Column: 42003_2022_3227_MOESM7_ESM.xlsx-Table_S4_Primers-Supplementary_data_S5_List_of_primers_used_in_the_present_study
Caption: Cambridge, UK. Primers used for PCR in the study are described in Supplementary Data **S5**  Supplementary Data S5

Paper: PMC8976065
